Source: Rummagene, which extracts columns of genes from supplementary tables. Genes are given as human symbols even where the study used another organism, and not in the table's order.

Genes (1455): PELO BANF1 PRMT5 MIDEAS UTP11 GATA2 FURIN KRT8 UCK2 LAMA3 IFI44 MFAP4 ERLEC1 AHNAK RALGDS EPAS1 FAF2 C11orf58 HERC6 LAMA1 APCDD1L TXNDC9 LRRC75A DUSP1 ETF1 LONRF3 CBX7 ZNF23 ZNF280D LIMA1 TENM3 DAG1 NCKAP1 MAP3K14 SH3RF3 MYO18A RGS20 POSTN HSPH1 JMJD8 MAP2K6 DPYD LIMS3 SHMT1 PNO1 YIPF5 VEGFB THBD ZUP1 LIG1 BAD PEAR1 FPR1 PSME1 WLS VCP TMEM120B EIF2A CARMIL1 STK10 TAF5L LY6E TM7SF3 MACROD1 RPP40 GIT1 EHF ACTG2 NMD3 OGFOD1 TMEM218 MRPS7 CTDSPL COLEC12 PDGFC DHX58 IL24 SLC7A1 DYNC2I2 TRIP6 SFRP1 CEP170B CLIC1 UBR5 SARAF SMOC1 SCG2 PSG1 MCFD2 BAK1 SHB FAM91A1 RLIM KLHDC7B RNASET2 SECTM1 PLOD1 DAD1 LARP6 TMT1A CENPP PITRM1 PURG TIPARP SMYD2 HCN2 SPRYD3 HACL1 ACP1 TMED1 FMN2 KDELR2 FKBP4 MAP3K1 FOXO6 SCN2A B3GNT2 FYCO1 ZDHHC24 SYNGR1 BACH1 STEAP3 WDR36 SLFN5 PSAP DAZAP2 TP53 MINK1 LETM1 LHFPL6 TMEM167A BEX1 RND3 ZNF205 SRSF2 BCKDHB PVR DNTTIP2 EIF2S2 HSPA13 RCAN3 ACAT2 COX5A B4GAT1 ASPHD1 TFDP1 C4A RARS1 VAMP5 SLC16A2 MMP3 OAS3 SEC61G TUBA4A NBPF3 CREB3L1 OAS2 OLFML2A PKP2 ERAP1 PAMR1 ATG13 KLF12 ITPKB MAN2B1 LDHA EHD1 B3GNT9 NGRN CAPRIN2 NT5E ALDH3A2 FN1 P4HA1 CXCL1 NHERF1 PGK1 IGFBP2 TFRC EFHD2 CTSA ANKRD29 PHGDH RAVER2 HSP90AB1 TRIM25 INTS6 GDNF XAF1 CSNK1G2 FKBP5 SORL1 RBM38 FGF7 MOB4 CD70 PSMD14 TMEM198 ADD3 HAS2 TKT PDHX APOBEC3G BLVRB PIDD1 PSMD8 JMJD6 MORF4L2 NOP58 SAMHD1 CNTNAP1 FGF5 BCL7B PIK3CG ODC1 SLC36A1 MIEF1 ST6GALNAC6 USO1 KITLG CD9 BST2 EHBP1L1 EIF4A1 TBC1D5 B3GALNT2 PPIF IMPDH1 NUDT21 GLO1 YARS1 CDC42EP4 SMTN C4B MX2 DERA ABLIM3 FXR1 RAB15 PKM ARFRP1 GNPTAB MMP1 DYNC1LI1 ANXA11 TCP1 PSMD6 DMBT1 VSIR SYNE3 CHRDL1 ALDH7A1 DNAH11 C1orf174 PLPPR2 C1GALT1 PKN1 COPB1 AUP1 USP14 NOG PODXL QPCT AGAP2 KARS1 CLSTN3 ADAMTS5 BCAT2 TLR3 MCM5 COL1A2 CABIN1 AKIRIN1 RSL24D1 CNIH1 PLTP CHMP5 SNCA C2CD5 LRP5 OSBPL1A MLLT11 VEPH1 BCL2L11 PSAT1 PRSS12 XBP1 MAP3K2 ATP2B1 WDR89 GOSR2 COL10A1 PIK3C2B NUDCD1 VPS45 IL11 SORBS2 BCAM ECE1 EPHA2 LRRC45 SLC20A1 PHF19 RIN1 SIGIRR SEC22B AGRN IL1B QTRT1 VAMP2 CCN4 SERP1 DOCK7 MEX3D RPS10 TERF2IP SSR3 SERINC1 SSBP4 CST3 SQSTM1 FAM133A UQCRC1 ROGDI PAFAH1B3 PYCARD SNAI2 HHAT AHNAK2 FLOT2 CALCRL H1-2 NDC1 DSEL PSMC4 PEX16 FRMPD4 MYBL2 OAZ3 ATP13A3 SCAMP2 RAB5A TRIM2 PSMC1 ITGA5 CNPY4 IL27RA ABI3BP UBR4 BOD1 KIF7 MICB PNRC2 NCS1 HECTD1 HM13 SLC6A6 TMED3 NES TRIM47 GLIPR1 PLSCR4 ZCCHC24 UBA7 MINDY2 SLAIN2 WDR26 IFITM2 ZC3HAV1 IVNS1ABP SCARA3 TOMM70 NUPR1 HSP90AA1 TMCC2 CLTC LRP12 OSTC TREM2 SAR1B PRXL2C ZMPSTE24 SKP2 CYBRD1 NFIA GPKOW FXR2 HTR7 CANX MAFK AATF PRRX1 PTAR1 RAB30 ERP29 PSME4 RRAD MED6 SLC1A5 TGIF1 PDE4DIP PRPF40A NAA20 NDE1 SEPTIN4 PLPPR4 SEMA7A PARP12 PIGX AVL9 TAP1 GDPD5 YTHDF3 HLA-B ATP6V0A1 LAMB3 ABCE1 AMOTL2 ANPEP MAMLD1 PKD2 GFRA1 AVEN UBE2L6 KIAA1191 CASP6 RB1CC1 TMCO4 TM9SF2 BROX CDK2AP1 TARS1 TFAP2C RNF103 DDX60 PSMB8 ABLIM1 CYP26B1 PIK3IP1 SRPX2 OAT POMP VAPA EMC7 ITGB4 ZNF697 SRGN EHMT2 MID1 ATOSB CCDC149 VANGL1 EIF3I OAS1 ATP2C1 LAMA2 PTN PTMS ARAP1 PTK7 LMO7 ANK1 SAMD9L FBXO28 PSMC6 TSG101 BTG1 HEG1 GOLT1B BPNT2 MTA2 MT1A EIF2S1 C1QL4 KHK KYNU SLC25A29 KDELR1 SCRIB MAPKBP1 EPSTI1 NCKAP5 VAMP7 COQ8A CLMB TNK2 CHADL GRIK2 SMIM3 NFYB NGFR COL18A1 COL12A1 COL1A1 ELAPOR1 TMEM14A EML4 DIS3L CFB GPHRA KCNG1 SRXN1 SRP54 QPRT CTIF STX10 HIVEP2 RASA1 PID1 PLCB3 USP12 FSCN1 AFAP1L2 CAMSAP2 NTHL1 OASL DDA1 SFXN5 TAF13 TMEM263 FAM120A CDCA7 IFI27 PPAN-P2RY11 RHOC MFGE8 KRT80 SURF4 RAB7B PRR13 MAPK6 KLF5 TRMT1 UBAP2L DUSP4 MPRIP STT3B ANKRD50 IL1RAP TCF3 VIPR1 ZNF317 DUSP10 ENTPD4 ZNF778 GNL3 MZT1 CFH MANSC1 SLC6A8 AGPAT2 IRAG2 ZNF488 EPRS1 EPHB3 COPA RIPK2 IFITM1 NIPA2 CSF1R TRIM3 CDKN2C ACBD3 MGAT4B SLC12A8 POMGNT1 ADAMTS6 CCP110 NOTCH2 TEX10 KAZN SNAP23 NRDC TVP23B HACD3 SP140 UBE2V2 B2M TNFSF18 RUSC2 GAL3ST4 PPM1F PSMB5 B4GALT5 GTF3A STARD4 NBPF19 BCAS2 C12orf75 SLU7 GALM TOMM34 ALDOA ELOC COL4A4 ANO10 TSLIG3A ATOH8 WIPI1 IFIT1 TRPC4AP MBOAT1 H2AC6 PTRH2 HBS1L WNT5B CCT2 AGFG2 MCTS1 SYT11 IL33 TNS3 ZNF107 ERBB2 COPB2 CYP1B1 NR2F1 IARS1 TMEM208 DHX29 TFIP11 SMIM19 LRRC59 KIF18B CEBPZ GLT8D2 GTPBP4 DEDD2 ZNF512B RXFP1 ITGB3 SLC35E3 GFPT1 VBP1 TAPBPL BMP4 CREM DOCK4 CSF2 PINK1 DNASE2 TP53INP2 TMEM45A GADD45B TIMMDC1 WFS1 MC1R DNAAF3 INA TMX2 HMCN2 AP1G1 TOM1 ARHGEF10 IGF2BP1 SLC17A9 MIMS1 DEGS1 CFI SIM2 RIPOR2 SPOPL DNAJB9 LHFPL2 ATP6V0E2 ETHE1 BTN3A2 LTBP4 TTI1 VSIG10 CSF1 UROD RBP4 HDAC2 DCAF13 SLC38A2 MAP2K1 BAG2 RMI2 KRT14 SLC2A1 COXFA4L3 ABCA2 RMND5B TIPIN DDX47 AFF4 IRF1 ATP13A1 LPCAT2 SERPINF1 CSNK2A1 ACSL4 GMPPA CSRNP1 SERPINB1 DNAJC3 LMAN1 CRELD2 GNG4 GAMT GLIS2 ZFYVE21 DRG1 NAA15 ZNF451 PTGFR GDI1 PRRC1 ACBD7 ZNF365 ARFGAP1 CPEB4 MRI1 RAPGEF1 SEZ6L2 ARF4 GAS1 HMGXB3 ACP3 FANCC APOL1 TNFRSF14 CHST11 BTBD6 PTPRJ CYTH3 LRRC20 TAPBP UBA1 RAPH1 TCEAL9 PPP1R37 IL11RA UBE2D3 RAB11FIP5 GRN TM9SF4 ALAD HOPX MSN BIRC3 ZNF566 ADAMTS1 KCMF1 PMP22 FBN1 RRM2 TRAF2 ANKRD33B PHLDA1 DTWD1 UBTF ZC3H7B SLC39A14 MSMO1 KRT18 MCM2 IRS1 TNFAIP6 VEGFA PLEKHF1 MLLT6 CCT4 AREG IGFBP6 COPS5 TGFBI TMED2 DCBLD2 LPCAT4 C1orf21 ASMTL PAPSS1 YTHDF2 PC UHRF1 GZF1 SETD7 ZDHHC8 CHORDC1 SIVA1 USP18 ACE CAV2 NNMT TCTN1 NEK6 HDLBP MAP3K8 THBS1 MX1 CCT7 TCF19 ARVCF KPNA1 STAM TGFB1 CDCP1 TRNP1 EFEMP2 DPY19L3 FARSB TBL2 RRN3 UBE2A ALDH9A1 COL7A1 APH1A NID1 DMPK RASSF3 TNFRSF11B PLOD2 FNDC3B PLPP5 SKIL MKNK2 REEP2 DARS1 DTX3L HSPA4 UTP15 PSMD2 FBLN7 GNG2 ZNF281 DDX56 RSPRY1 MATN2 GABARAPL2 TNFSF12 SLC37A2 DDX21 SERPINE2 ESYT1 SQOR DBNDD1 RPS6KA1 CARD10 MAP1LC3A MAPK11 CA11 DERL1 GCNT1 BLZF1 MICAL2 USP3 TMEM123 TMEM109 SPATS2L DIS3 ARHGAP26 CERS2 EIF3D GALNT16 GPRIN1 PEPD LURAP1L TMEM39B MEF2D LOXL3 ZBED3 PAQR4 EIF4E SAT1 SAP18 AKR1C3 PARP14 FCMR CBLB PCSK9 EFEMP1 ENPP2 DDX1 ZBTB21 B3GNT5 RUNX2 VCAN FJX1 HADH ATF5 PSRC1 AK6 ADAMTS4 RARG FBN2 PNP KIT SERPINB2 CD276 UPK3BL1 DHCR24 NPM1 DACT1 PGM3 HIP1R ARHGAP22 F2RL1 SEPTIN6 ITGBL1 GOPC CRIP2 PPL JDP2 FKBP10 ICMT ETAA1 ISG15 PTGS2 RIBC2 HES6 YME1L1 KCTD12 ATP6V1D BAIAP2L1 SLC35G2 BCAP31 SMNDC1 USP16 COL4A6 IFIT3 CAPZA1 GNL2 SEMA4B TBX3 CAV1 JARID2 FADS2 TCEAL8 HCFC1R1 UBA6 TIMCC ARHGEF28 SSB CTSD ZC3H15 CHST14 AKAP12 IFIH1 MCM3 SUPT4H1 ANKRD9 DNM1 PSMD3 PSMD12 TXNDC16 IST1 PPP2CA GPRC5B CXCL16 PCDHGA8 CPXM1 UBL3 DDX20 CPSF4 STAG2 RNPEPL1 AMPD2 IGF2 MAGED2 PIP5K1A PM20D2 HIGD1A PCOLCE SH3BP5 TNFRSF1A CALM3 LDLRAD3 RARRES1 C3AR1 DCAF8 CTBS NOMO2 MYO6 HIC1 FGD6 SRP72 TSPAN10 WNT5A PRKCE SRSF5 COPG1 SCARF2 TATDN1 CMPK1 TSPYL2 CXCL5 SLC39A7 NAV2 VDAC1 GDF5 DENND2A HMGN3 L1CAM OLA1 HOMER1 LEPR NFIX UBE2W TNFRSF1B GP1BB AK1 ROR2 PLCD3 SAPCD2 PLSCR1 FECH SFN ATP10D LIG4 AIG1 MARCHF3 TMEM33 SEC24A CADM4 THOC6 LITAF PDLIM1 VGF HIF1A FAM219A LRRC41 NBAS ZFYVE27 ARCN1 AGPS CCDC92 PLXNC1 GPNMB APOL6 STK26 TDRD7 ATP6V0B CASP1 KDM5B TCN2 NUDT7 EIF6 CCT3 LRFN4 SPDL1 ANKRD13B PLEKHG3 LPCAT3 HK2 HES7 UBB CDC73 NAA50 QSOX1 MMGT1 CDK15 VPS4A SNN CCT8 LY75 CBR3 ANKLE2 SLC25A32 C1S RAC3 SLC44A1 EEF2K LOC102724023 ZFAND2A SIRT1 PSMB1 AGAP1 PSMA5 EIF3J PAK2 CEBPD NRM SUPT7L CDK17 SEC63 RILP SPAG4 DNER ZNF395 PDE4C RPS6KA2 ZNF367 EBF3 GINS4 S1PR5 CAVIN2 PXMP4 TOR1AIP2 UTP3 RAB9A MTR COQ10B ECH1 CCNE2 ACTG1 TBC1D2B THEM6 HSD11B1 DEK TLN2 GCHFR CDA PLD3 CAP1 SMARCD1 ARHGAP23 CD44 PLAAT4 UFM1 NOTCH2NLA LAMA5 PRKACA SEPTIN8 PPIB PARP16 ASIC1 BMI1 CAPG RIN2 THRA RASSF8 ARL6IP6 PHPT1 ITGA4 SEC24D RALA KDM4B PRKAB1 PROS1 CALM2 HSPB1 EPB41L1 INHBA HIRA CDKN1B PIR MIB2 COPS8 UTP4 USP11 AR PLEKHB2 PTPN13 LZTS1 MAP3K20 UGP2 HBEGF YRDC RTCA SEC11C PARP1 SELENOM PRPF19 C1R SKIC2 GORASP2 SLC66A3 TNC ATP6V1E1 PTPRN DKK3 FAXDC2 POLR3A YWHAQ RFTN1 GREM1 BTG3 CHMP1B CXCL3 SFXN3 CXCL8 GADD45A GBP2 PSMB10 P2RX7 UBFD1 STAT3 LGALS3BP MICA GPR183 NSMCE2 PAM16 NMU DNAJB4 RCC2 CEP162 RAB2A EXT1 CSDE1 PLAA CARHSP1 PEDS1-UBE2V1 RAB11FIP1 FAM78A PAPLN XRN2 YPEL5 YIF1A MAP2 GDF15 TM7SF2 GBE1 STING1 HELLS GLA DPP4 TMCO1 CROCC GSDMD AGPAT1 SLC16A6 H2AC19 DCBLD1 NFIB NTM SCPEP1 SGK1 TRIM56 SEC23B POLR3D ARHGEF2 SLC22A4 BNIP3 DENND2B ARF1 ODR4 RBPJ WDR5 PPP1CC LSM12 POGLUT2 ALG5 GBP3 SGSM2 CMTM3 BCL7C ADGRL4 IFITM3 CAPN5 BZW2 PLEK2 DHRS3 DAP3 ZPR1 IER3 TAF7 ZBTB38 SDCCAG8 CYLD KRT34 IGF2BP3 MRFAP1 PARP10 SH3D19 PSMG4 NEK7 PLAAT3 LMNB2 TSC22D1 AAMP CSNK2A3 PRNP ENG NEFM THAP11 SLC25A43 SUSD4 MVK BLTP3B STRAP SLC35F2 PCNA YPEL3 PPP1R18 AMMECR1L HNRNPA0 EEPD1 RPS6KA4 CGN EMC1 SMARCA2 EXT2 IFI6 CCT6A UAP1L1 ZNF791 SH3RF2 IBTK ELL2 FXYD5 DGKI ROR1 CALU NR2F2 NAAA CXCL6 ADAMTS7 AKR1B1 GORAB SP1 HMGA2 SUGT1 LGALS3 BRF1 TGFBR3 SLC16A3 MAP1LC3B PAPPA COPS2 PTGS1 ZFR SBNO2 SELENOI MMADHC ZRANB1 PSMB9 LMCD1 DLK2 ABHD2 P3H2 RNMT HSPA8 RGMB ARPIN TIGD6 APOL3 LOXL1 THY1 SCG5 DRAM1 SERINC2 MRGPRF UBE3A SACS LOX TRERF1 ADAM19 VIM JKAMP MICU2 FBXW5 TMEM97 POLH CLU CSRNP3 ENDOG DLGAP4 TSLIG3C WHRN ACTR2 TRANK1 TMEM160 CYP11A1 CBX1 IDH1 EPHB4 PARP9 ADGRA2 TKFC ERBB3 HSPD1 AMER1 TMED7 MPP7 TSPAN9 CD109 ITGA11 BTN3A1 TRAPPC6A ZNF362 TBC1D2 SERPINE1 PPP1R26 CDC37 SEC13 KLF3 TNFRSF10D IRF9 ITPRID2 PLCL2 MME MYH10 PHF23 PODN ZNF219 APCDD1 TMEM106C NIBAN1 CDK4 RIGI MTCL1 PRAF2 LYN IFI35 LPXN MICAL3 MPP4 SLC15A3 MYDGF HELZ2 VDAC2 SELENOS PAFAH1B1 GABARAPL1 ACOX2 XIAP FTL TSLP TOX4 SLC52A1 PRRX2 EDEM3 CLPTM1 ZSCAN9 PLXNB2 TRIM36 ZNF618 SELENON HSP90B1 FBXW7 RTCB SSR1 FDXR MT2A CD68 TJP2 SLC2A4RG C1QL1 SDC4 GARS1 PCDH18 ANXA10 CCDC85C PILRB LIPA ERAP2 TMEM255A BTBD2 APOE ADARB1 CLMP DBN1 SMYD3 FAM216A VPS37A PLEKHA4 RAP2B CTNNBIP1 TCF7L1 ZFP36L1 SLC4A4 ADTRP TGOLN2
Column: media-1.xlsx-S14_MKK6-EE_DE_genes-D_ARE-Down_Cluster

Genes (2452): WDFY1 CDC14B RND3 PCYOX1 AKR1C1 PSMA1 NXPE3 POMT2 CST3 TBL1X ISG20L2 HPCAL1 SMYD3 GBP2 EFEMP1 HLA-F MAD2L1BP GLI2 CHUK MTUS2 ZNF516 FABP5 ERLEC1 RPN2 ANXA11 L1CAM ALCAM TM9SF4 MKLN1 KCNE5 GAL3ST4 WIPF1 GPSM3 ALPK2 GIT2 COL6A1 AREG MED29 TCAF2 TLNRD1 SLC1A5 TMED5 ADGRF4 MBD1 PLCE1 TMED9 ARPC1A P3H1 ZDHHC8 MIMS2 FAM217B GNB5 CDK9 GAB1 TAX1BP1 ASIC1 RAB3GAP1 UNC119B ABI2 ATP1B3 ZNF410 PRXL2C SESN1 NAF1 MMP2 XBP1 WSB2 TMSB15A FSCN1 LY6K ELK1 SLC16A14 MCAM DIPK2A INPP4B AJUBA AMFR NPEPL1 GSTM2 FAM156A ZNF185 KREMEN1 ZNF579 DLG4 GPR146 JPH2 MRPS30 DNASE2 HSPA5 ST13 VCP GASK1B TLR3 PAPPA PITPNM1 NR2F6 MCU CHTOP RGCC GABPB1 CLPB HDAC2 RB1CC1 TOR1AIP2 GLT8D2 GAMT H2AC6 TCP11L1 FLOT2 IRAK2 COMMD7 GLE1 RNF185 OSBPL7 LOXL2 MARCHF4 MORC4 FAM171B KDM4B MCM10 TGFBI ABCA13 MAFF SRP54 RNF157 RANBP6 PLCL1 DMBT1 DCAF15 HMOX1 KLHDC3 ZFPL1 ACTRT3 ISG20 CHST10 DENND2B FKBP1A PRAG1 OSR1 TBC1D2B RRP7A COL1A2 ATRX BSG NTAN1 ACAT2 CRACD GPR183 KPNB1 TNFRSF12A LIN37 EGLN2 BGLAP CFAP298 TOR4A IFI27 ZNF623 SDHAF3 FBRS FETUB BNC1 ARF4 PRDM12 RAB40C SYNGR2 PBX2 AHCTF1 PACS2 VAPA NAT16 SAP30L TAF7 ZBTB47 RRAS CXCL8 TRAPPC4 PMVK IMP3 MFSD12 COPS6 GSTA4 REEP2 BAZ1A ITPRID2 ATP6V0B SPECC1L HCFC1R1 IFFO1 NRROS RCAN1 INAFM2 MTHFD2 ARHGDIB IER3 EDNRA NOMO2 EIF5A2 RIMBP3C CSRNP1 FCHSD2 PEPD EMSY GTPBP6 UBE2S MAP3K10 PALS1 COPS9 PTPRG CDK2AP1 FDXR SMYD2 ZFP36L2 SIPA1L2 ZNF618 EML2 FITM2 SLC41A1 PPP1CC SREBF1 COLEC12 PTEN SORL1 IFT172 ZCCHC14 CXCL6 RNF126 RNF217 ALDH7A1 TSLP HES6 NAB2 SEMA5A ANKRD33B PTPN4 P4HA1 HSPB8 SEC61A1 NFKBIA CORO1B PADI3 FKBP7 DSCC1 NUSAP1 RNF123 CD302 WBP11 RIPK2 ZDHHC7 ATAD2 LRRC59 TMEM192 TFPI2 TNIK ATG9A IGFBP5 POLR3B AHCYL1 MAPK14 VWA8 P4HB RPL36A NFE2L2 NBL1 RUVBL1 SPR SERPINF1 SCN4B KYNU TBX2 COMMD6 EEIG1 CNIH4 SEC22B LRRC8A CCDC6 SIX4 COMMD9 PAQR5 SRGN MXD4 IWS1 PKD2 ALKBH8 HACD2 IFRD1 MIB1 FERMT1 ADAMTS15 RAB43 MVB12B ICMT RMC1 TUBB6 CCN3 MYH9 KAZN CENPP RFX7 CLEC17A LRP12 CSNK2A3 TCF4 AGBL5 HAGH UBL4A DUSP3 HSDL2 CCDC92 LMNB2 TSPAN14 TMCO4 HADHA PSMB5 PIK3IP1 FAM13C POFUT2 TRAPPC2L URM1 GOLM1 MPV17L2 NASP VOPP1 USP11 NIPAL3 CBX8 AFF4 DGCR6 SLC7A5 GRIN2D SYT11 TSPAN15 APBB1IP ZKSCAN4 VPS35 BRMS1 MOXD1 MFAP5 SMIM3 HPS1 SLC39A6 GALNT4 KHDC4 FOCAD RCN3 GOLT1B KLF7 ASB1 TSC22D3 SHISAL1 TOP1MT PRKCE XDH ARRB1 WDR1 MAP2K3 CPED1 CRISPLD2 HOPX CREBZF CEMIP IL1R1 CDC6 DKC1 BAG1 LARP1B CTSB MVK TIGAR HINT2 TEX15 FXR1 ABHD14A CDR2 LAMA2 SLC2A3 SPP1 FURIN SPTAN1 ALDH1B1 FAHD1 LONRF3 EEF2K HACD4 MYO6 AKR1B10 ACTG2 EFNA5 TAPBPL IRF1 CAT CDCA5 DGKD ATG2A MAP3K1 SFXN3 ANKRD28 PRPF31 PXDNL CPEB1 SNIP1 CSRNP2 WASHC5 SIRT1 IQCE HEXB GET4 CALHM5 ZNF341 TDG BTBD6 TM7SF3 ARB2A HEATR3 TRIM7 MTHFD1 NEXN SLC7A1 BRD2 GADD45A CYP26B1 CCP110 MYDGF NEK6 SPAG5 SLC35H1 FKBP10 GLTP EHMT2 SNRNP48 TRHDE KDSR VPS29 LPIN2 VAT1 TOR3A FAXDC2 F2RL2 STMP1 RCAN2 SLC52A2 MNMIP1 SHOX2 GPR162 SERTAD2 FBLN5 SMIM13 KRT17 GALNT6 CSRNP3 PIH1D1 CIMAP1B MYO7B ZSWIM8 ADTRP PRMT1 MAP2K1 CKS1B SLC22A4 NUMB TYMP C22orf23 CMBL KDM5C GFI1 KLF10 RPL23 TFEB PPP1R16A ECHDC1 KLC2 EGFR RAB7B RNF113A PPP1R1C ANKRD13A CLDN12 PCDHB10 SPATS2 PLTP SLC39A7 VDAC3 TP53BP2 DNAJB9 ERCC1 ETV1 NUDT11 YRDC DSC3 ICAM1 EI24 SYNE3 SCYL1 RTL8B PMM2 SNRNP70 EIF2S1 PACSIN2 VASH2 MT-ATP6 DIPK1B BTG2 GTPBP2 SLC8B1 MAP3K4 SRPRA SERPINE2 DENND3 PVR PNPLA6 SURF4 BCAM LDHA EFTUD2 MINK1 RAD51 CDC37 TMEM255A PRDM8 SSPN PDIA5 FAM180A EIF3F SLC17A9 ETS2 GRN TMEM11 STC1 SECISBP2L NUFIP2 VIPR1 ATXN2L BCL2L12 CETN2 WEE1 MYH10 LBR COBLL1 DCP1A SVEP1 SEPTIN4 ITGBL1 RIN2 MSI2 NSD1 TCTA MAP3K8 GTF3A S1PR3 DPYD RWDD1 ZNF385A IL7R NFIX KIAA1549L ATP5F1A CDKN1A FBLN2 FZD4 RASA1 HMCN2 C1orf159 FRRS1 SMARCA2 CTDSP2 FOXN3 XRCC1 GJD3 HNRNPA2B1 GM2A PRDX1 ARRDC3 CSRP2 PTPRM EFNB1 PEBP1 DHCR24 TENT5A BASP1 CTSS DYSF PCDHGC5 FAM167A HMGB3 SERPINB2 CNOT3 MAMDC2 CRAMP1 GATD1 TTPAL MGLL PPM1F RNF38 PRDX4 PDIA6 ENG CAMK1G SLC2A4RG IRAK1 DTL CHMP7 NCS1 PSMD3 ARMCX3 UMAD1 PCOLCE RNF103 PPM1B CTNNAL1 UBE2W DOCK9 PKN1 CMKLR2 GMEB2 UGCG CA9 STK17A KANK2 EMILIN1 RCN1 PANK1 ATP1B1 G0S2 EEPD1 ALAD CDCP1 HES2 BHLHE41 BCAR1 TIMP2 MARCHF3 GALNT10 GFRA1 NTNG1 CCNT1 SMO GPR176 RASSF4 TRERF1 RPS27L VPS13C CSF3 SNAI2 STX5 TNPO2 HLA-A COL8A1 SEC23A PDE12 ATP6V1E1 MECOM GFPT1 ZFP36 H2BC12 AARS1 EXOC6B GSTZ1 CMTM3 COMMD8 COPB2 NAGLU LPAR1 PLCD1 DENND2A ADI1 PGAP1 PICALM HLA-E RAB38 TAF4B SLC38A5 SECTM1 TBC1D13 NFKB2 CAVIN3 FAM114A1 NFKBIZ C1QL4 BOD1 LRRCC1 INPP5J CAVIN1 INHBA SOX30 TRMT9B H1-10 PPP3CC TMF1 DUSP14 YARS1 RTL8A LAMA3 PRR5L SIL1 GAS6 SLC25A19 GNPDA1 SMIM29 MEF2D ZNF792 MGST1 CDCA7 ITGA5 KAZALD1 LAMTOR1 STMN3 FAM120A CD81 TPI1 FEZ1 ITSN2 PARP9 GSTM4 UBE2E3 TGIF2 QSOX1 B3GALNT2 CEP85 ECT2 H4C8 CFB QTRT2 UBXN1 NYNRIN NUDT3 ATP6V0D1 JAM2 FBXW8 WDR81 GSR CAMK2D ZCCHC24 CBX1 GBE1 CPA3 HYI YIPF2 HNRNPL ACP5 BCKDHA HBEGF DNAJB4 CCDC9 NBPF9 PHC2 TWIST1 PSMA5 RIMBP3 POLR2D ITPKB RPL13A BUB1 ABHD5 CALU TM4SF19 SNX17 RWDD2A KLLN NRCAM ACER3 RAD50 TMEM51 NDST1 SPATS2L RMND5A AP1S1 LONP1 CD9 BCORL1 DHRS7 RPS13 HS1BP3 CACNG4 ATF3 ZFP91 PRPF18 CYFIP2 ABL2 SMG6 EMC9 MPP1 DNTTIP2 SPOCK3 C9orf78 THBS2 GPNMB CRACR2A SERTAD3 KITLG ADRM1 RPS24 ABLIM1 CPT1C POFUT3 BAG6 COL5A2 SRP72 PCDHGB2 USP10 POLR1G TKT NNT RNF4 SEPTIN6 COL3A1 APCDD1L ANKRD40 APEX2 NADSYN1 TCEAL8 NAA20 NUCB2 GINS3 SLC37A2 RFX5 ZBTB7B TULP3 HEG1 SENP3 F8 NCLN MIB2 DOHH LRRC58 CD200 RAB30 CRAT CCDC85C GLA NOTCH1 USP53 PTPN22 PARP3 FMN2 MRAP2 TP53 ACP6 AFAP1 CCNA2 SAMD4B CDC25B HAS2 NRP2 GRPR ANKRD17 DBN1 EIF6 TNFRSF14 MANF FBN2 NDRG3 TMEM106A PTMS PSMA6 ISCU SPIN4 FBLN7 DLG3 RHOQ POSTN TCF19 SERINC1 SLC2A12 PGAM5 ANXA1 SMAD6 INAFM1 NMT2 ARVCF SH3TC2 VANGL1 CUEDC2 CHCHD7 PAPSS1 CREB3L1 KIF13A ASAP1 PSMD14 NPEPPS PARP4 ERLIN2 TFAP2A ARL6IP5 IL6 MCOLN1 CCDC51 TM4SF1 NCAPG2 YWHAH GSK3A PER1 PCDHGC3 EFCAB14 CERS2 TP53INP1 ASL THRA PANK3 LGR5 FNDC10 GPX1 C5orf34 ELK3 RBCK1 PRUNE2 NELFE RPN1 HEBP1 CNNM4 PSG5 TNFRSF8 SCN9A PIM1 CLCF1 GNAS CSNK1E COL7A1 DYNLL2 LPCAT4 HSPA13 TPRA1 MARCHF10 COX11 ZNF148 HES1 RPUSD1 JUND DDX60L EVA1B AHNAK2 URGCP DOCK10 LURAP1L TRIM37 COL4A2 NDUFC2 ENC1 PSTPIP2 PPP2R1B DUSP1 ICAM5 MAP2K7 H2BC21 EMC7 PIK3C2B ARCN1 PALMD SLC47A1 MBLAC2 B4GALT1 VCL ALDH18A1 KLHL20 MTPN CCN1 BTG3 GREM1 TUBA1C POLD4 RAB20 FGD6 HES7 RCAN3 PRRC2A NPC2 UBA6 PNPT1 RNPEPL1 KIF18A RPL27 OPTN PDE4D ACP2 PPA1 NIPSNAP1 SCG2 CAP2 SHC3 FAN1 PDXP CXCL1 CD55 TMUB1 NOMO1 GSTK1 TRIP12 DNM1 FPGT GALK1 ARHGAP1 C1QTNF2 SH3BGRL DUSP7 ATP2B1 MAPK1IP1L TIE1 FLYWCH1 BCL2L11 CSTF2 ANKS6 MAMLD1 TAGLN CXCL12 DYNC2H1 NUP58 PI4KA ZNF274 SKIL AGPAT1 STRN3 ERGIC1 PHF13 PSMC4 MT-CO1 HSD11B1 AACS PTBP1 KANK1 STARD4 MAGED1 AKIRIN1 BNIP3 HDAC10 TMED7 PIDD1 TCP1 RNPEP PSMD8 CHML CLGN MEIS1 GCLM TBC1D10A CCNY LCE1B ESPNL STIL FRMPD3 MAST2 DCAF11 ANKHD1 RHOG ZNF561 FRMD5 LIMS2 ZNF609 ADM RHOC KDM6B TLN2 OSGIN2 PHTF2 ATP1A3 ADAR IVNS1ABP PFDN2 ZMAT3 SQLE ZBTB38 IL1B AMMECR1L CENPO NR4A3 ZNF703 ANGPT1 PKP1 CAVIN2 TNFAIP2 ITGA4 ARHGEF2 CDC34 NDRG1 RUSC1 PDIA4 SLC16A6 FRZB BCL3 AMMECR1 UBE2M CTIF HK2 FHIP1A TRNP1 CDC45 UGP2 DAZAP1 TOM1 DHPS ARRDC4 COMTD1 PHLDA1 PHF1 CMKLR1 LSAMP TWF2 ARMCX6 IRAG2 COASY TIMM8B TEAD1 DONSON MAFK JCAD ZFHX3 MATN2 STX1A HELZ2 TMEM14A NAE1 PSIP1 KDELR1 CCDC148 MEGF9 BMPR1A MUC1 GREB1L PTK7 EXOC7 LOXL4 TAP2 RECQL4 TSPYL2 MBOAT7 GRK6 TSC22D1 MOGS MEGF6 VEZF1 ERBIN UBA2 IDH1 TNFSF9 TNS1 GDAP1 ZBED11 MED16 APBA1 DIS3L GALM PKD1 TIMP3 FXR2 RNF5 RFLNB CD47 GARS1 NPTXR BPHL MORF4L2 TIMM23B AGL SMOX TNFRSF11B GAS2L1 ZNF74 AP2S1 MYPN INTS6 PPAN-P2RY11 NR1D1 RBPMS2 SCML2 PLCL2 MCOLN3 TBPL1 TTC3 HOXA9 ALDH3A2 TRAK1 SNN NECAP1 LRRC20 STAMBPL1 HIBCH TAB2 CHCHD10 PIM3 PRSS12 TRIM22 ABHD10 ALAS1 CYP1B1 EIF2AK4 JMJD6 VEGFB ANK1 METTL8 CASP2 NIBAN1 PDGFRB PLEKHM1 DDIT3 RLIM MAST4 TMEM25 ABCF1 EBF3 PTX3 TENM3 NGDN C12orf76 ELAPOR1 CAPN2 SRSF5 CA12 LIF CDCA7L GSDMB SOAT1 C8orf88 SCRN3 SMIM10 ABTB2 SP5 YME1L1 PALLD SCRIB CAMTA2 KIFC3 PTGS2 TMEM109 KCNJ8 ZNF362 NCSTN SOX4 SIKE1 ZNRF2 HSF2 TP53I3 AR GNL3 TRMT6 MLEC ADIPOR2 GET1 SYNC BDH2 EVI5L ST6GALNAC6 SRSF4 MYH15 NOTCH2NLA PPIB INSYN2B MYBL1 TFG ORAI2 NET1 ZNF146 SRGAP3 EPHX1 WARS1 PLOD1 TLL2 MT-ATP8 PYGB CEBPZOS LGALS3BP PCNP APC FAM81A NFKBIB RAPGEF1 MARVELD1 EHHADH ZNF219 H1-2 SERPINB7 DIP2C ANXA4 GDPD5 SLC25A12 BNC2 CPSF1 EPB41L1 ZFP90 EXOSC4 TJP2 SERPING1 SOD2 SEZ6L2 INSYN2A BLOC1S6 PM20D2 SORD FAM131C SEPTIN9 ARMCX1 TMEM259 ERAP2 MFSD2A GK CHD3 PHLDB2 ATP6V0E2 ITM2C CNKSR3 ZBED8 MGAT5B VMA22 PRKAB1 GRINA COPRS COL18A1 KIT JUNB IL31RA NUTF2 PCYT2 CPNE7 ENDOD1 FICD EMC1 UPP1 NCAPG FHL2 TIMCC IFT25 MGAT4B NDRG4 C9orf85 PYCARD ZNF396 WIPI1 BCL2L13 TRAF5 TTYH3 NFIL3 SKP2 EIF4G1 ACADVL SLC36A1 EMILIN2 OGFR BTN2A1 SNX1 TSPYL4 ARHGEF28 PRPF4 CALM1 CDK2 PEG10 DLK2 LZTS1 ITGA11 SLC18B1 NDUFAF8 LOXL1 AURKA MRPL32 VEZT DENND10 PLSCR1 UVSSA CKAP4 DCBLD1 ILF2 SERPINB1 CARD10 NOP56 MMADHC CDK17 NDUFB5 ELL2 CLDN1 SNX9 RELB CHD4 CAMKK1 ARL5B LY6E GHR WDR43 HBP1 VSIG10 PYCR1 PDIA3 ASB13 TMEM167B GPBP1 NPR3 GPR19 SERPINA9 C1orf21 KCNS3 SCPEP1 ANKRD13C MME TTC38 UROS DSE DCHS1 ZYG11B GLIPR2 SLC4A3 GPER1 SND1 CGN PTN PDE5A FIBP SLC9A1 IGFL3 CRY1 PEX16 PRPF19 DEDD2 DSTN CDH13 PDE4DIP CENPE WBP1 TYMS TESK1 RAB5A AVPI1 PRDX6 TRAF1 SPESP1 NBPF14 H2AC13 MANBA XPO5 LSM7 SESN2 L3HYPDH CIAO1 PPM1G SPTLC3 MEIS3 WBP2 CHSY1 TERF2IP ZNF483 FOXC2 FOSB C2CD5 EDEM3 GPATCH8 ZFP36L1 ZNF195 SLC52A1 SP4 NFASC NBPF1 AK5 SENP6 GDI1 ITGB5 GNG2 NSUN2 PSG4 LRP11 FST CCL7 MIER2 PGAP4 PCF11 SDF4 BRI3 PSMA2 TARS1 ZBTB4 ADGRA2 ZNF697 CLK3 TOX2 HIF1A FAM149A ZCCHC7 CDK4 SGO1 H3-3A STAT1 CRELD1 TMEM131L DIXDC1 SYTL3 RRP15 PGK1 C1QTNF1 TNPO1 HS6ST1 NMNAT2 CEBPB NT5DC1 ANXA10 COPG1 SLC25A13 LMO3 C1GALT1 ARHGAP11A CD68 SNX2 RPS18 PCDHGB7 HOXB2 SIRT2 PIK3R1 KRIT1 CSMD3 SDE2 PTPRS IL13RA1 SLFN11 ATP13A3 MPG NEK7 ELL SMOC1 SH3BP1 TTC12 ACACB FGFRL1 RCBTB1 TBP TFPI GPX8 NMD3 PRTFDC1 NDEL1 FNDC4 RRS1 TMEM115 SCN2A HBS1L BDKRB1 CEBPZ ANK2 TBCEL PCK2 GYG2 UTRN CTNNBIP1 LRP5 BMPR2 EIF4B GPC1 SLU7 PLA2G12A GOT1 DLG1 DCTN1 TARBP1 GFPT2 ADAMTS4 SUV39H1 TMEM64 HERC4 THY1 JARID2 DTD1 WDR45 BEX3 ATXN7L3 GNAQ CHD1L CELSR3 TRIM38 AK1 GCHFR ITGA6 LRATD2 CHPF ACOT7 KCNE4 TBC1D14 HCN3 CYFIP1 APOBEC3A DNAJC13 CLU TRAPPC6A C11orf87 EGR1 GPT2 HEXA NME1 FAM171A1 ARAP1 SAMD14 SPEG ADCY9 ENPP2 FAM13B RNF150 VEGFC SYNE1 SRPX ZNF30 CPXM1 ADAM19 ARHGAP22 ABHD8 YPEL5 CIAO2B ASAH2 ZFP14 SIN3A FAS ARPC4-TTLL3 DTX4 CALD1 TRIM35 MRPS34 PTPN12 GVQW3 FGD4 ASTN2 MTHFD1L GOLGA2 C6orf62 PTPN13 BDKRB2 GMPPA ZNF672 SMN1 IFI6 MRGPRF EXT2 DHRS7B HDGF KCNQ3 GPR161 DMD GNG4 RNF25 DKK1 AKAP12 SELENON UNC13B SART3 NR1D2 RSU1 LRCH4 SPSB1 WDR26 OAS3 FBXO22 STX10 CAV1 GRK2 NR1H2 INPPL1 ARHGAP24 CDC40 RRAD BMP2K RGP1 HYOU1 TIMELESS AP2A1 ACSS1 FAM76A ITGB1 TMEM39A BCKDHB RNF114 COMMD2 RILP LMBR1L EXOSC8 PPP4R3B C3 SHISA4 F3 PODXL FBXL6 KDM1B XRCC2 EDIL3 G3BP1 PDLIM1 ZFP64 DTX2 AHSA1 ADCY6 MEF2C TPST1 CCDC121 LUM HPSE RCOR1 TMEM158 SPOCD1 COPB1 IRS2 CRABP2 SYNM CBARP RRAGC ARL2BP GADD45B HSPH1 MED20 DOK5 CHST3 MFHAS1 MYOF PRC1 SMAP2 MRPL28 SLC30A1 SEPHS1 ATP6V0C TXNIP EFR3B KCNF1 NAMPT GPBP1L1 LRR1 FSTL3 MGST3 RPL31 AHR MPND LNPK DNAH11 NICN1 ZNF391 PHPT1 RAB4B ARHGEF6 MAF1 POLR3D XAF1 TENT5C TMEM214 SLC19A2 C1R METRNL CYBRD1 SEMA3C SMARCE1 DYNC1LI2 CD46 WDR36 ODC1 PHF23 CHTF18 TFDP2 HSD17B14 GPR155 CLCA2 FAM78A FBXL2 TMEM131 NKIRAS2 RFWD3 NUDT16 ATG101 TNFSF12-TNFSF13 SFRP1 IP6K1 EMC2 TMEM161B SLBP RETSAT HSPA4L UBALD2 AKT3 ERRFI1 FSIP1 AOX1 SLC38A4 HJURP SERP1 TRIM2 PIGX POGK ARID3A ROR1 SAPCD2 NOTCH2NLB DUSP4 MRI1 CADM4 TIMP1 NF2 HADH SLC38A2 PCBP4 RPS6KA4 ABHD4 RPS19 IRF7 DRAP1 RHOBTB1 SCARA3 SLC20A1 BAZ2A LCP1 SCN1B SPATA20 KDM3A TNFAIP6 ADD1 HIVEP2 CITED2 C2CD2L PIK3R3 CLMP DUSP5 DHRS4L2 GAPVD1 WNT5B IKBIP SLF2 CROT LMNA LRRC42 AGAP2 GTF2I RBM38 TMEM254 CDH3 ANKRD29 MINDY2 CRLF1 SH3D19 NDOR1 CTSD PARN PLCD3 RNF10 TMEM161A HAUS8 ALDH16A1 PLPPR4 DR1 SLC26A11 SLC2A1 ADAMTS1 ATP9A IL4R TNFRSF19 SEC24A TTLL1 FKBP4 WDR24 FAM91A1 TUT4 GNB4 PHLDA3 SMAD5 MICB CAPN1 S1PR1 IFITM3 EIF4E2 CHMP1B HMGN1 RGMB MAD2L2 SUN2 TAF3 SERPINH1 SEPTIN8 RARG SLC8A1 SLC16A12 ABRACL KDM5B DHRS1 NPTN PMEPA1 MT-CYB ATG4D CD274 KAT2B TUBG1 SPARC MEPCE SEC23B SPATA13 RTL5 FAABTP DENND1B RRM2B GRAMD1C BCKDK EHD1 HLA-C CLCN4 CXXC5 RPLP1 AMPD2 MID1 DGCR6L EIF2D BCAT1 ADO ZNF696 DPP4 ARID3B TRIB2 TMED3 MAP2K6 STRN4 GREB1 EIF2AK2 RC3H2 IL1A BTG1 SLC16A3 UTP15 CHCHD2 DOT1L STIP1 FOSL2 ZNG1E PHYH ANP32E SH3RF2 SF3B6 TAF7L H2AX TOMM40 OSBPL2 HGSNAT ZRANB1 ECPAS CBR1 HDAC11 STAU1 BLCAP NUDT21 ST3GAL2 SYT16 COL6A2 IMPA1 LDLR WNT5A ERBB3 PDGFD B3GALT5 MTCL1 EPS8L2 KMT2E TVP23B CAPG SDC1 JDP2 VAMP1 SNRPA1 ZHX3 RTL10 HMOX2 KCNH1 PIAS1 KCTD7 CBLB CUTA EIF1 PHGDH POLE3 KALRN DENND11 PLOD3 ADD3 LPIN1 DCBLD2 PRKAR2B ANKRD65 MYL9 ERN1 ASXL1 ADGRE5 ZNF787 MATCAP2 PPP1R7 TBC1D8B ZDHHC3 NFATC4 VSIR IL24 ARHGEF4 STEAP3 PKMYT1 FECH RNF24 PNP NEGR1 SHC1 VEGFA SLC39A9 TFAP4 CD109 RAVER2 POPDC1 DKK2 RAB3IL1 PERP ZDHHC17 SLC35A2 USO1 SREK1 NDRG2 TRIAP1 OSBPL1A ADAM22 HNRNPAB RAG1 BRPF3 STAT2 VASN MED13 ENPP1 ADH5 NDUFB10 CXCL2 CABLES1 CSF2 SLC4A7 ARL4C LMAN1 CDKN2B IRF2BPL SLC25A30 MT-CO2 DISC1 SLC25A38 TMTC1 DNPH1 NOTCH2 UBE2R2 BDNF AJM1 CD99 BID APOBEC3C NEURL1B QSOX2 ABHD12 UNC13A IFFO2 PUS10 MRPL49 CXCL5 COG4 HDAC9 FAM186B PAK2 ARL13B BRSK1 RDH10 NTHL1 XPC LAMA1 TAB1 ASPHD1 INA HTT ORC6 H2AC19 MAP4K5 MT-ND2 GANAB PRSS23 MXRA8 RCE1 CDCA2 PPARGC1B INCENP NDST2 MGAT1 DPYSL3 PDE1C SPRING1 RETREG1 KCTD13 TTLL11 DBP CDIP1 RARB QDPR ZC3H12A TENT4B DENND4B CDC25A C3orf18 C9orf72 IL11 MAP7D1 PPM1H CDC42SE1 IBTK ARFGAP3 POLG IER2 PAK6 PPP4C NBR1 AKR1A1 ZBTB46 CHRDL1 BLOC1S2 PGM3 STXBP1 TOPORS ROR2 MFGE8 NUAK1 SEC13 CD276 KAT2A LCORL KIF22 ANKRD30B GABARAPL1 NLGN2 CPAP AAMP CDK16 OGDH PPIF FAM174A SP100 LTBP2 TMEM244 WFDC3 RASSF3 REPS2 RXRA TMEM101 ESRRA CDK11B GDF6 HFE TRAF3IP2 TSPAN6 CMC2 HSP90B1 NUDT10 HMGXB3 SMURF1 CCDC71L MYO5A H1-0 PWP2 RAB26 PSMB3 GDNF CELF2 SLC16A2 TSPAN10 RHEB TMEM263 B3GNT9 FABP4 NT5E DPYSL2 DKK3 OXTR MT-ND1 CHST14 CEP78 NR4A2 DNMBP ASMTL NFE2L1 MRPL11 SRSF7 TRUB1 RAC3 WDR62 MRPS2 PLPP1 NEK9 EVC CNOT8 ATG16L1 AHI1 CPEB4 NCOA2 SAT1 BEND6 DPP9 MBNL2 SLC9A9 PLOD2 ESRRG OLFML2B KCTD12 ABCA2 PTPRH CRTAP PPP6R1 ACAP3 TMED1 TMEM217 TPGS2 STOX2 CLDND1 ANPEP BTBD2 SPRED3 BACE1 CARS2 IGFBPL1 PCDHB16 IMPDH1 EHD3 ADIPOR1 QPRT HNRNPH3 PLPPR2 TBC1D9 TAF13 RAB11FIP1 MVP SLC25A22 COL1A1 NPIPA1 PAFAH1B3 MYO19 FGF2 SPTLC2 PNPLA2 TTYH2 ADAM23 CAST LRIG1 ALG13 DYRK1A GTPBP4 CCNG1 DBNDD1 PIK3AP1 LZTS3 LPP RNASET2 EFR3A GPD1L ASF1B LIG4 IFITM1 QARS1 GORASP2 SELENOS DGLUCY FAM216A SELENOM SUGCT VASP KIDINS220 MIDEAS ZNF317 MILR1 TG RSPO3 FMNL1 MACIR RASSF8 ATL2 RNF145 AKR1B1 GRHPR TBC1D2 CILK1 CYB561A3 KLF16 MASTL UXS1 NECTIN2 TMEM205 KIF2C NPLOC4 CYP2U1 PTPRN MRTO4 LRRC45 SKI FAM53B CHMP5 DNAJB11 SH3RF1 LAMA5 PDLIM4 DERL1 HNRNPH1 DESI1 EIF5A RAB40B ATOSB P2RX7 AKT1 DDX21 CAD ATP8B1 FAM3C DGKG ADAMTS6 E2F1 GABBR2 ARTN DDIT4 MAB21L2 TMEM132A FAM89B ATN1 MDFIC CYTH3 IFI44L GTF2H5 KHK ANO6 KLHL21 FBXL19 CDK5R1 COL9A2 BCHE DGKA PLAAT4 C3orf38 MINDY1 ACAT1 TMOD2 SCP2 TPM1 GDF15 NR2F2 SPTSSA PIP5K1A SUCO SLC66A1 RUNX1 WWP1 AKT1S1 MICA RPS3A CYRIA SRSF11 LAMB3 CCND3 CBR3 PRXL2B CSGALNACT2 ENO2 SLC12A8 AMER1 ST6GALNAC5 ASAH1 PXDC1 SLC25A11 SLC39A14 SLIT2 RNF20 PRICKLE2 TBXA2R LYPD6 EIF4A1 KCNS2 PPP1R15A MADD BICDL1 CFL2 TGIF1 ANO4 PGAM1 PMP22 RRM2 ZGPAT ANXA6 SCML1 LAPTM5 GALNT12 UGGT1 LBH HLA-B CENPN BIVM GNE DAGLA MBOAT2 FRYL PCDH9 MLLT11 PRDX2 PATZ1 NTN1 NDUFS1 EZH2 KLHL4 SERTAD1 USP33 RASL11A MFAP4 GALNT7 CASP6 ETF1 GART GTF2F1 SCD5 TGFB1 RAB34 TMSB4X CCL2 CTSH FKBP15 RALGDS SFXN1 DHX30 P2RX5 GIT1 CDH4 PARP1 ASPH CFAP68 UAP1L1 COTL1 ABCA10 GNPNAT1 ZNF429 ARF1 PALM2AKAP2 SAMM50 H2AC18 EIF2S2 CXCL3 PRKX IGFBP2 GATB MPRIP CSF1 TMEFF2 LRRC8E ATP2B4 XG APPL2 PLAC8 RFXAP HSPA8 ABCC5 SIPA1 TEX261 CCDC59 FOXO3 HM13 ZDHHC5 GNG5 CFAP251 C11orf96 GALNT16 STIMATE-MUSTN1 WTAP TGFBRAP1 SSBP2 MYADM DPF3 PSAT1 CC2D2A SEC24D
Column: media-1.xlsx-S15_p38i_DE_genes-B_Inflammatory_Cluster

Paper: PMC10996681 (part 3 of 4)
